Paper: PMC8610492
Gene lists read by software from the paper's tables and supplementary files (Rummagene). Names were converted to human gene symbols, whatever the organism studied; row order is not kept.

Column: elife-72116-supp1.xlsx-Table_1-Table_1
Caption: See **Supplementary file 1**  The list of cytokines and primers used in this study
Genes (15): CSF2, IL10, IL13, IL15, IL17A, IL17F, IL2, IL27, IL3, IL4, IL5, IL6, IL7, IL9, KITLG

Column: elife-72116-fig1-figsupp1-data1.xlsx-S1D-Figure_S1D
Caption: Source data for Figure 1—figure supplement 1A, C, D
Genes (17): CSF2, IL10, IL13, IL15, IL17A, IL17F, IL2, IL21, IL27, IL3, IL33, IL4, IL5, IL6, IL7, IL9, KITLG
